Paper: PMC8213069
Source: Rummagene, which extracts columns of genes from supplementary tables. Genes are given as human symbols even where the study used another organism, and not in the table's order.

Column: fonc-11-653246.nxml--Symbol
Caption: to the control, 86 DEGs (40 downregulated and 46 upregulated genes, Figure 3A and **Table 2**)  DEGs related to TAGLN2 overexpression in HUVECs identified using RNA-Seq analysisPTMSFBXO11SETRELBTJP2SFXN3SLBPNAGKGPSM1TNIP1TNIP3MAP3K3ATP6V0E2CCSAPNOX4SPASTZNF839SAMD9NBPF14DCAKDSEPT9PJA1TUBGCP2ZEB2R3HDM1MAPRE2PTPRSSETDB2ZNF322TLE3PHLDB1MADDKIAA1109PLEKHM1TNRC6BMACF1PI4KAARID4BLRRC41ITPKBTMBIM6FLNBHIVEP2SLC38A2KATNA1TICRRCASP10ADAMTSL4CYP26B1ATP2C1TAGLN2NSD2YAP1PTPRKMEF2CZNF462NRP1ORC1NUMA1HIPK1MBNL2NSFPTPRMBTN3A2CEP120NCOR2NOS3ZNF268METTL21AMBD1SEMA4DELP5RNF145NUP88NCOA4R3HCC1TPD52L2HNRNPUL1LMNAMFSD8MYCBP2NBNACO1DNPEPPDGFRLRPL23A
Genes (86): ACO1 SLC38A2 PDGFRL HIPK1 TAGLN2 R3HDM1 SEMA4D ZNF268 NSF NUP88 NOS3 PHLDB1 TPD52L2 ZEB2 TJP2 SEPTIN9 SETDB2 PLEKHM1 ELP5 NAGK R3HCC1 FLNB CCSAP TICRR METTL21A ZNF839 ATP2C1 LMNA CASP10 HNRNPUL1 ZNF462 NCOA4 PI4KA TNIP3 DCAKD NUMA1 RNF145 TNRC6B TMBIM6 LRRC41 ATP6V0E2 GPSM1 PTMS NBN YAP1 MAPRE2 SFXN3 MFSD8 RELB PTPRK SPAST TNIP1 PJA1 NBPF14 NCOR2 SLBP RPL23A ITPKB MBNL2 KATNA1 MBD1 ARID4B PTPRM NSD2 NRP1 CEP120 SAMD9 DNPEP NOX4 MYCBP2 PTPRS MACF1 FBXO11 CYP26B1 SET MADD ZNF322 TUBGCP2 BLTP1 ORC1 MAP3K3 HIVEP2 BTN3A2 ADAMTSL4 TLE3 MEF2C
